Paper: PMC4603535
Gene lists read by software from the paper's tables and supplementary files (Rummagene). Names were converted to human gene symbols, whatever the organism studied; row order is not kept.

Column: ncomms9532.nxml--Gene
Caption: 18 genes. Knocking down nine candidates increased directedness, and knockdown of nine decreased directedness (**Table 1**)  Genes which after knocking down caused impaired or enhanced galvanotaxisENSAGABRG3GABRQKCNA7KCNAB1KCNAB2KCNJ15P2RX5TNFAIP1CACNG3CACNG5CACNG8CLCN1CLCN5P2RX1ANO1MIPKCNJ5
Genes (18): KCNAB1 P2RX1 CACNG8 CLCN5 KCNJ5 KCNA7 CACNG3 CLCN1 KCNAB2 P2RX5 CACNG5 MIP ANO1 TNFAIP1 KCNJ15 GABRQ ENSA GABRG3
